Source: Rummagene, which extracts columns of genes from supplementary tables. Genes are given as human symbols even where the study used another organism, and not in the table's order.

Genes (1658): ADI1, CCN2, PDZD8, SLC4A4, F3, MEF2C, EIF4G1, TTC33, TLE3, SLC30A1, TPST2, TXNDC9, PIK3R4, SGO2, LATS2, NMD3, ANKH, KPNA4, SNAPC5, ZBTB35, FNBP4, CNDP2, LSM8, DPAGT1, CCHCR1, KRT10, NEFH, HS3ST2, SRR, PIK3C2B, BDP1, TK1, RNF13, MOV10, TMEM9B, MTUS1, YIPF3, GUK1, MOSPD2, SCFD2, P2RX5, EBNA1BP2, QKI, ARRDC4, IRF2BP2, CHORDC1, IL20RB, GJB2, MAP1B, B3GNT2, C2CD2L, SLC35C1, SLC30A9, IER2, PAN2, PDLIM5, CHD1L, SH3BP2, QSOX2, USP9X, DENND2B, SLC7A11, EXOSC6, PKNOX1, ZNF558, SEC61A1, TNFRSF11B, DCAF10, MCOLN1, PLK1, U2SURP, SLC4A3, CCNF, TLE4, INTU, ZDHHC14, TUT7, RAB5A, ZRANB1, CLCF1, PEX11B, ABCF3, AUH, RPP40, LINS1, LRPPRC, CLIP3, PSMA2, SEC62, ZXDB, SRD5A3, TNKS2, ARF1, CAPRIN2, ZNF91, DEPDC1, MYO1E, MTMR6, ZNF469, HPSE, SNX10, SP2, MYLIP, RBM6, ZC3H6, GRB10, IKZF2, ELF1, FBXO4, SLC7A5, QTRT1, BDNF, LAYN, USP3, ARHGEF2, MIEF1, PHC2, COPA, GEM, YWHAG, EIF4E2, TOX3, SUV39H1, NECAB3, LMAN1, PWWP2B, ITPRIP, DDX27, FBLIM1, MKI67, SRPRB, EXOC3, ZBTB38, GAR1, PCGF5, NDC80, SRPRA, OLFML3, GNS, NPTX2, CUL5, ZC3H15, HPS3, MEGF6, DDX56, ABCC4, LYRM7, USP49, RSRC1, CTSH, PAWR, SOWAHC, ARV1, MAK16, GGCX, SLC2A11, AOX1, GAMT, DOK6, EPSTI1, C1QL1, FOXM1, TIMP3, TAX1BP3, KLF10, SOCS5, COLGALT2, FUT4, GTF2H2, HMMR, DOCK5, USP44, TTC3, SLC19A2, PLEKHF1, CDC42BPA, ATP6V1C1, KMT5B, SLC25A23, LPCAT1, S100A3, UBE4B, RSL1D1, SUMO3, KIF4A, LSG1, METTL6, ACSL1, WDR4, MGLL, PIP5K1A, CCDC6, HEY2, CCNA2, LARP4, HEG1, SPDL1, SORCS2, FOXQ1, IFITM1, SASH1, TRIM25, MRPL36, RNF149, YIF1A, LRRC58, ARL6IP5, COLQ, MTHFD2, LHX8, ZNF516, ALG3, LRRN1, INHBE, GATAD2A, SLC16A3, MTA1, SERTAD4, BLOC1S6, ATF3, PEX19, PAIP1, PFDN2, ADGRA2, RRP1, GTPBP2, RNASE4, PHF3, PSMG1, TRAPPC10, PTPN14, ARL6IP6, RNF44, ITGB1, NRL, TOE1, NAP1L3, MAX, CHPF, PATJ, POLE, KPNA1, CLCN4, MLLT10, LZTFL1, LNX2, ELK1, PIGP, SMC4, ASPHD2, VGLL4, GNPTG, TTK, PCLO, PCDHB7, WDR89, RCAN2, DHRS3, CES2, TFDP2, NEDD4L, DPYSL3, RASA4, SLC6A15, MRPL48, RAVER2, TMEM79, SGCD, NUS1, PRICKLE1, COX11, ZNF283, SETD6, SCN9A, ZWINT, ESPL1, UBE2L6, ZFYVE9, IRS1, BUB1, HELLS, CD55, ZNF585A, MCM3AP, ALPK2, BMI1, ZCWPW1, DDX10, PCNP, CXADR, QDPR, TNC, CLIP1, SLC16A7, SYF2, ADPRM, UBE2C, CDKAL1, INHBA, RAB32, EXOSC5, CEBPG, LDLR, AURKB, GRK6, SRSF2, USP25, MICALL1, TRNAU1AP, SAMD4A, ADARB1, KLF3, BRI3, POLR1D, ZHX2, HEATR3, PTCD1, SOX13, ASNS, IDI1, LPCAT4, GPR183, NOLC1, TPX2, AKNA, PRKAB2, MID1, PDAP1, METTL21A, ZNF697, EXOSC4, SGPP1, WDR7, ZNF655, FYTTD1, BEAN1, ANOS1, NME7, PWP2, NFX1, MYO1D, KSR1, POLR3G, MPP2, SENP5, RAI14, AFF2, MRPS16, TFDP1, POLR1A, PHB1, BNIP3, PDCD4, CLU, PPAN, ETHE1, MCAM, SACK1D, F12, CPEB4, CENPU, UTP6, WWC3, MECOM, CENPN, GADD45G, TXNIP, NNT, CYB561, CYB5A, EFEMP1, PLA2G12A, XYLT1, JAG2, ZNF225, FRMD4A, IL1RAP, DSG2, PSMD2, NUSAP1, PIK3R3, ARL4C, EDN1, ZNF213, RBM4, ZNF277, HERPUD2, COL6A2, BICRAL, EIF2AK2, CNKSR2, ENOSF1, ZNF622, LHX2, HSPA13, ANKRD46, ID4, EDEM1, NSUN5, SLC25A27, ALDH1B1, ARIH2, UGCG, ZNF197, KDM5B, STYXL1, MFAP3L, TSHZ1, DNAJC12, DDIT3, TJP1, ELL2, TOR2A, NIP7, CENPH, TMBIM6, FOXD3, PDLIM3, CHMP4C, PTGR3, STXBP6, LIMS1, HOXD13, PVR, DELE1, TRPM7, ZEB2, ENTR1, SLC4A5, ORC5, CRIP2, CEP170B, UGDH, PRKRIP1, PLPP3, APEX2, CARS1, TWNK, SRSF3, TMCC3, TBC1D1, TOP2A, PERP, ZBTB10, SYNCRIP, ARFIP1, EEF1A1, NELFCD, GLRX3, HLCS, TIAM1, ISL2, SYTL5, RAB3GAP2, SLC4A7, PALM2AKAP2, LONP1, SNRPA, MUC15, KRT18, NIPSNAP3A, GLUL, SPC25, ZMYM2, RAD1, TBX15, TIMM8B, CDKN3, RIPK4, COASY, SERPINE2, TACC3, PDCD1LG2, GALNT14, GPALPP1, IFITM3, SPRED2, LTBP1, KCNMA1, BLTP2, OSTM1, CSTB, QSOX1, TSC22D3, ACBD3, PCLAF, GALNT16, PLTP, BABAM2, KCNS3, PIGZ, MNT, PLPBP, RAB29, ATP5ME, COL6A1, ZNF311, RYBP, RALGDS, CLN3, MYNN, NIPBL, BRWD1, SLC43A3, GALNT3, STX16, COQ5, DDAH1, HLF, CINP, SLC27A3, PPP1R15A, UNC5B, RBP1, SRSF1, CDV3, EPAS1, PCED1B, OSBPL8, NPM3, TEF, STK24, OSBPL1A, KLHL21, ZMYND11, TBC1D16, PELO, RIC1, AHR, UCN, HOXD3, AKR1A1, GNAZ, CDC37L1, UCK2, TRIM11, CDC20, KCTD7, MTPAP, PDK1, TCF7L2, LRRC17, DFFA, ARF3, HARS2, LTF, TCEA1, WWC2, NSUN2, IER3, ZBTB21, PCK2, FOXO3B, CCSER2, GPBP1L1, PRRX1, RO60, PFKFB2, IL15, PSD3, NUAK1, NCOA3, COG5, ANLN, PCDHB2, EPRS1, ME1, PIK3C2A, PGK1, KRR1, ZNF703, TNK2, KRTAP4-7, INPP4B, ULBP1, GKAP1, RNF6, ABCE1, GLIS3, PIGN, MSRB2, ICE1, POMZP3, VEGFA, MYADM, XIAP, RUNX1T1, AP1M2, SERINC3, TPRA1, SPINK1, RRP12, IL11, BTG3, CYRIA, FKBP4, F2R, EP400, NHSL3, TBL3, S100A4, LBH, PPP3CA, KLF13, WNT11, PLCL2, FBXO8, SCAF4, SLC66A2, BMP2, RAVER1, EMP3, EFHD1, ZNF107, SLC12A7, TFCP2, FGFR1, PTHLH, LYRM1, PDP1, IARS1, CAST, EDEM3, NEK2, GTF2F1, RUNX3, GYG1, WDR90, ZBTB41, GCN1, AK1, PTEN, PRR4, ZNF496, TTC17, RPL22L1, ABL2, FHAD1, TBC1D20, SOCS2, ZNF599, RSBN1, NCAPD3, MAGEE1, SOHLH2, APH1A, GET1, TBL1XR1, PBK, OSMR, SLC18A2, KIAA1958, PRRC2C, FRMD7, APTX, PPA2, FZD1, GLI2, URB1, PDE4DIP, PTTG2, SHMT2, PHLDA2, ASB13, CYB561A3, DNAJC21, ZFAND2A, MAN1C1, MECP2, DBF4, SDAD1, SNAPC1, BCAT1, CST7, PPM1B, DDX19B, NGRN, PXYLP1, NCAM1, MBD6, SYNE2, P4HA2, THAP10, FOXP2, CCDC47, CALM2, OGFRL1, EHD4, ACBD6, FOXN3, JUNB, SORBS2, PUDP, MED10, AMIGO2, IFIT1, ZEB1, KLHL2, RAB5C, FRAT2, FHIT, SIRAL1, KRABD5, LRP11, WTIP, TXNL4A, TIAM2, ZNF358, SLC31A1, RELA, PRPF18, MAFG, PIGL, ENOX2, PLEKHH2, PLSCR4, PHC3, GAS6, EEF1A2, JPH3, TP53BP2, CANX, PQBP1, ANKS1A, CPE, H2AC25, IL7R, MXD4, CBS, TES, PIGT, CDCA8, FLNB, DST, TAFA4, FOXL2, ATF6, FGFR2, DNAJB11, A2M, ANAPC10, RRS1, MDK, IFT27, CTSC, COQ8A, MGAT4B, GPM6A, CDADC1, SATL1, MAPRE2, ZCCHC7, ZNF12, OGDH, ITGB5, PDE8A, MTG2, ZNF343, MRPL2, GART, RPL37, GYPB, NRIP1, RNF20, HOXD10, TOB1, CLCN6, FGG, COTL1, UVRAG, USP42, HYOU1, HOXB9, EXOC6, SNCA, KRT80, PYCR2, LRRC8D, ZFR, RPS21, GTF2E2, BCL7C, SLC35H1, KIF15, ITCH, KLF9, SLC39A14, SLC6A8, LARP4B, IRAK1, TMEM164, EXD2, ARMC10, ETFB, CLTCL1, ZNF473, SLC22A15, NIFK, NUBP1, ZNF148, EAF2, CD58, BLVRA, URGCP, EIF1, FLAD1, CDK15, CD9, ENAH, ZNF564, RDH11, TOB2, ID1, AHSA1, UBALD2, CLDN15, PXN, PLD3, FAM107B, ARFGEF2, TMEM126B, SMN1, ETNK1, NRBF2, TARS1, EGR1, EIF4G3, YAP1, SH2B2, TRIO, S100A13, ITGA4, SERPINA1, SCLT1, PI4K2B, IL1R1, SRSF6, KLF12, WWTR1, COL21A1, MRPS30, DCUN1D5, SP1, DLGAP5, CCS, TMEM65, LBR, U2AF1, DET1, EPB41L2, REPIN1, NGFR, IQCE, PAPOLA, COBLL1, CCDC50, NLRP11, EFNA1, DYRK1A, LRRFIP1, SLC37A1, BRD8, DHRSX, CFAP97, WDR5B, LZIC, BOK, SLC25A51, JPH1, BET1, MPPED2, COL8A2, C4A, N4BP2L2, TPCN2, PLA2G4A, PRKAA1, PTTG1, SLC3A2, IGFBP5, GSN, RAB11FIP2, SLC23A2, RBBP4, AASDHPPT, RIPK1, PKP4, RSPH3, XBP1, TGFBI, XPOT, IL31RA, CNN1, RAD51B, BLZF1, RPS24, CLNS1A, ZNF79, TGFBR1, YBX3, EPHX1, TSPAN31, HIRA, PTPRF, TYMS, SLC40A1, DCUN1D1, ACTR2, ITGB2, ITPR1, MTAP, WDR24, B4GALT6, CKLF, MED8, RNF41, MIA3, LIG1, DNAH5, NVL, ULK4, LTO1, ZNF593, PEA15, H1-2, GDPD1, CSNK2A2, SH3YL1, NHS, FNDC3B, FBXO5, MEF2D, APOBEC3B, STMN1, KCNG1, GUSB, KIF14, ODF2, IL11RA, MTMR12, KIF22, SLC39A7, ANKRD11, WDR74, CALD1, GALNT10, TNFAIP8, UBE2G2, FXYD6, MARF1, LARS1, RAD23A, PIMREG, DDX18, PLK4, NSD2, PRRT3, SRD5A1, LMO4, PC, CCNB2, MSANTD4, TUBE1, PPP1R10, SLC33A1, NEDD1, RAB2A, PDE5A, SDC2, HBEGF, KPNA2, SNTB1, SPOCK1, LY96, SEC11C, GTPBP4, ST7, PCDH7, ZNF677, EIF1B, LRRC28, XPC, SNU13, FAM24B, PPP1R2, ZMAT3, PMAIP1, ZNF423, PHGDH, USP31, TUBB2B, NLRP1, FUS, MED1, STXBP2, RNF175, GLMN, ACP6, LETM2, GYG2, RBCK1, PRMT2, IFT22, TUBGCP5, RNF17, SGCB, FH, CLEC2D, OCLN, SSPN, ONECUT2, MMP14, RPL41, ABCC5, NFE2L1, AARS1, JADE1, ALKBH3, ARFGEF3, GFM1, GMNN, PLSCR1, BCAM, IGF2BP2, CRLF1, HMGCR, RGCC, KIF7, CDK11A, SLC33A2, IGFBP4, SUSD4, NNMT, MAP3K13, CKS2, TAF1A, CWF19L2, PRC1, DEPTOR, KLF5, MRPL55, NDUFV3, IFNAR1, SMAD2, DCAF8, NAA15, SGCE, SMTN, LRCH2, UEVLD, TFRC, SRPX, ELP6, CENPK, CCND1, BCL3, TCF19, MAP1LC3B, BECN1, RIF1, IFRD1, CAMK2D, TLN2, SCOC, TCF12, HERPUD1, ANAPC11, MAOA, WARS1, VMP1, ITGA3, BHLHE41, RNMT, CHST6, ATP10A, NPC1, UPF2, SNX4, TPM2, TGIF1, SESN2, PARD6B, NRP2, KLF4, ZNF264, CPEB2, ZDHHC6, GCLM, LSM14A, IRS2, CDT1, TAF4B, COL1A2, CIB2, FHL2, PCSK5, IFT38, MIPEP, UST, SYNC, ZNF200, MALT1, DNAJB9, DLC1, SLC1A3, RIMKLB, SPRED1, PFAS, CBL, SIAH2, RRM2, CENPL, ZCCHC14, ZNF285, SH3BGRL2, DCLK1, SHOX2, CSNK2A1, GATAD1, YIPF6, CLIP4, APP, L3MBTL2, HSPA9, DDIT4, NPDC1, IGDCC4, SLC38A1, NRM, RHBDD3, LAMTOR3, TBC1D9, KIF20B, HS3ST3B1, RNF146, GSPT2, CCPG1, APOOL, UBXN7, FBXO28, MIER1, SRPK2, SCUBE3, TRAP1, RHOT1, KCMF1, SMAD1, RCL1, YAF2, ILKAP, HMGN1, NQO1, HUS1, EZH2, MAF, ACAT2, SATB1, TTC4, UBE2H, PFDN6, DNAJB14, NEO1, HS3ST3A1, PHF21B, ATP13A3, EPHX4, CIT, NDE1, PXK, VPS8, GNG2, AGO2, BAG4, XYLB, HTRA1, NAMPT, AIG1, CACNA1H, CITED2, GABPB2, H3C10, HIPK1, NCAPH, ZNF778, SEC22A, PDE2A, RND3, APOL6, BASP1, AIMP1, GRAMD1A, SQSTM1, CASP4, POLR1C, DAPK3, ERGIC1, PTGDS, CLPTM1L, PNPLA8, CDK6, RAP2C, CLIC4, DOCK4, KIF11, EIF1AX, ZBTB26, GSTP1, VCL, CCNE2, DHDDS, MED26, CDK8, SH3BGR, PNPT1, AMN1, OSBPL7, GPATCH2, CLMP, BYSL, GTSE1, ZNF146, DDX46, CLGN, ZNF202, TMEM63A, CALU, ATP5F1D, RB1CC1, HSD17B6, GAA, SENP2, PCOLCE, PORCN, FOLR1, ZNF805, PTBP3, NFAT5, CFAP263, KIF2C, LPP, AURKA, ACP1, SELENOP, EPYC, DNAL4, AARS2, CIBAR1, MKNK1, NPAS3, SERP1, YARS1, ZNF232, ATG10, TTC9C, ALDOC, SCHIP1, AIMP2, CHSY1, FAF1, SUCLG2, ZMYM4, SERPINB7, SRFBP1, TNPO2, TGIF2, KHDRBS3, PRDM15, CTNND2, ATP11B, SIRAL2, ATP9B, TMEM186, ANGEL1, CEP152, WDR26, BACH2, EXOC4, BUB1B, MSI2, KIF20A, CDCA3, SALL4, MGAT4A, PDPR, ZNF426, MYCT1, ANKIB1, KIF21B, DNAAF5, SIAH1, PLRG1, SSBP2, ZSCAN16, FLOT2, DDB2, NUFIP1, ANTXR2, SERBP1, RFNG, RASSF8, ANO3, CAMKK1, NKIRAS1, PROS1, HEXA, DDR2, MRPL42, RAB7A, EGLN3, EEF1AKMT3, TKT, SINHCAF, BEX2, NUPR1, ZBTB11, NUP155, SOAT1, PODXL2, KLC1, ATL1, PCNX1, CMIP, RHOBTB3, IGFBP7, TSPAN2, ALDH1L2, TMEM86A, MRPS18A, IER5, LIAS, IGFBP6, ZSCAN21, SIRT5, RPS6KB2, TBC1D5, DEGS1, ENDOD1, PTTG1IP, MATN2, VWA8, CPA4, RECQL4, KDM1B, NEXN, ANK3, NIBAN1, DNAJA2, NBEA, KCTD15, SRF, VAPB, CYP39A1, OLFML2B, BCL2, BAP1, LRP3, EIF5A2, DDR1, SPAG16, NPAS2, TMEM140, KRT85, PCDHGA4, ACTA2, NIBAN2, MIF4GD, LIN7C, PPP1R3B, TPD52, CTSD, SRSF8, RAB6A, GYS1, EIF4A2, OLFML2A, KLHDC4, OSBPL11, PRUNE1, FBXO36, GPC6, SPTBN1, AKAP6, PSAT1, MINPP1, SLFN5, AVPI1, ELP2, ECSIT, TUBB4B, ZBTB7C, ASMTL, ANO5, ZNF331, MTCL1, SECISBP2, ZMYM6, NR2F6, CCNB1, MKNK2, POLR3D, GSK3B, MXD3, PRDM13, ZNF419, SLC39A6, TRA2A, NUP210, IFT20, DDX11, HSPH1, FOXO3, CCN1, RACGAP1, ZNF483, H2AX, CSRP2, BPNT1, ACAP2, DVL3, DDAH2, LYSMD4, DENND11, CTH, NOAZFP, ATF1, PSEN2, GPATCH4, BIRC5, TANC1, EN1, TUBB3, PLXNA1, CENPA, MSRB3, MNS1, ATP6V1A, AGPAT3, CDKN1C, MEF2A, CEBPZ, TRAPPC6A, NUF2, PSME4, SCN1A, TIMM44, MARK1, ACVR2B, PSRC1, SLC35A2, GADD45A, NECTIN3, DAAM2, CPNE2, STAT2, SPIN3, PDXK, PPP4R3B, FHL3, CENPE, CBR3, EIF4EBP1, TNFRSF10B, MFAP5, HNRNPD, TROAP, PEX6, UGGT2, CHD2, ZNF566, PHLDA1, SLC8A1, FBXO32, PTPRD, VAV3, PLAU, S100A2, STS, CAT, TRMT5, NUDT9, H1-0, SLC1A4, DENND1A, KCTD12, MARCHF6, NSD3, KIT, CDC25C, EHMT2, SPAG5, SLC17A5, AKT3, ARMCX4, SIKE1, PTPN11, KBTBD6, TP53I3, RBM7, MRPS10, KCNJ2, PBX1, RAB20, SMUG1, RAP2A, SYDE2, BCL6, STARD4, CEBPD, BCAR3, TMEM54, ECHDC1, PDS5A, RRP1B, MGST1, FANCF, PROCR, DHFR, HSD17B12, CSPG5, CHST11, PTN, RNF213, STX8, DSC2, ITPRID2, ASF1B, NEDD9, GTF3C5, NBN, RCAN1, DR1, NAV1, ZNF281, FAT1, BACE2, NTF3, RAB21, MED7, SALL3, CDH12, CNR1, DLG1, SLC19A1, DDX21, TUBB, TPD52L1, TSLIG1, ST3GAL1, COL7A1, BEST1, TBCEL, LIFR, ZNF555, MICA, TGFB2, SHB, LRATD1, PELI2, RFK, GLIS2, SEL1L, SHTN1, DIDO1, ALKBH2, CTSL, CILK1, SPTBN2, PAK2, GPAA1, NKX3-2, IRF2, LYPLAL1, MRPL57, LRRC4C, NCK1, PIP4K2A, CMTM4, SNX30, ORC1, RPL7L1, ZNF529, ZDHHC15, GLRX, NOTUM, NOB1, ZNF333, NOTCH2, NSMCE1, FBXL4, CGNL1, TTLL4, CDC42EP3, SHCBP1, GCC1, FTSJ1, GTF3A, HMGA1, RPS19BP1, NCBP2, PITPNC1, SNX5, MCOLN3, NRXN3, ZNF618, GAGE5, ROBO1, TIMM10B, WASL, ARL8B, NXT2, MTDH, GNAL, TBX18, AGT, CNTN4, UFM1, LRIG3, MAN2B1, DHX33, ADAM12, MOXD1, RRP15, IGFBP3, ITGAE, TPP1, CIAO3, SPIRE1, SLC7A1, LUC7L3, MXRA8, BOP1, PTPRR, TMEM132A, STC2, B3GALT6, GLS, NARS1, RAB3GAP1, PDGFC, ENPP2, ACOT7, KNL1, GABRE, MAGEF1, ASCC2, TMCC1, PLPP5, TIPARP, ZDHHC12, TENT5B, MYL9, SRRT, CLCN3, RFTN1, WDR35, ZFPL1, KLHL28, MTRR
Column: gm83-S7.xls-Hoja1-Unnamed_1
Caption: Additional data file 7The list was generated using GeneSpring software v 7.3.1. Out of the 54,675 transcripts contained in the microarray, 20,520 passed the control strength filter, 7,592 the Benjamini and Hochberg false discovery rate-corrected P < 0.05 filter, and 2,383 remained after filtering for at least a twofold expression difference (the genes presented in this file)  Click here for file

Genes (370): MATN2, EFS, SSR4, SERPINA1, HOXA2, MRPS21, ZFYVE16, ATP10B, FGF19, ZNF655, SLC37A1, COMMD4, LAPTM4B, GYG2, IRAK1BP1, NUDT4, OSGIN2, EEF1A2, DNAJC15, UBE2J1, TXNIP, FMR1, DTX3L, SMCO4, DHFR, GNG2, BAG1, MAP7, IMPA1, COX19, ITPKA, HMGB3, MYB, COMP, CENPQ, ZNF487, REPS2, SORD, NMI, CAP2, FAR2, ARRB1, CLDN1, ZNF302, LY6E, KLF12, ANXA2R, PIGZ, S100A4, RSAD2, COL1A1, ZNF185, RNF157, SELENOW, AKR1C2, HAPLN1, STX3, DSE, EXOC6B, FANCI, SLC26A2, CYBRD1, ATP11C, PRKCA, LANCL2, NUDCD1, BGN, CCN2, TMEM185A, IFITM1, TAP2, KCNMA1, ALDH3A1, CD99, TICAM2, TMLHE, SPAG1, CALD1, PM20D2, LRRC61, KPTN, OAS3, ALCAM, AMPD3, SLCO3A1, YBX2, APOBEC3G, SLC4A11, IRAK1, SLC4A4, H2BC12, BST2, MMP28, HMGN1, HPN, HEPH, DNAH5, PDZK1IP1, FUNDC2, SH3PXD2A, PVR, POU2AF1, STK3, RNASET2, SNX10, NCAPG2, SMARCA1, HLA-C, RARRES2, XRCC4, CCNE2, CYP1B1, IGFBP7, CLEC3A, RPL5, GLS, PEX3, KBTBD11, ATF3, RFK, HPF1, NSMAF, PML, PAG1, CLEC4G, IFI16, SINHCAF, CHRNA5, FAIM, FMNL2, ARMCX4, PLAC8, NNMT, KRTAP4-7, HLA-G, ATP6V1C1, USP4, ZCCHC2, ENPP5, SPATA17, LIMS2, XK, HYLS1, AKR1B10, ATF7IP2, MBIP, SSBP2, RAB22A, FXYD3, KRT17, TBPL1, MAN2A2, ANKRD27, MLF1, TAF12, OSTM1, GDI1, RIGI, BCAP31, TACR3, IL37, GPC4, SCIN, VBP1, ST3GAL1, GXYLT1, COPS8, IDH3G, LIPG, NXPE3, NDRG1, TRIM22, PLD1, CNN3, PDGFC, MCM4, EPAS1, DUSP5, FDFT1, CLGN, DKC1, CD200, DHRS2, DKK1, TNFRSF10D, VCAN, SERPINH1, NAV1, MFAP3L, ACTN4, KCNE3, ARRDC4, BSCL2, MAGI2, NOS3, CLN6, ITGA1, TMX4, NRXN1, BRCC3, UBE2L6, VAMP7, LY75, MSRA, TMEM167A, BLVRA, IFI27, ZNF609, MOSPD1, B2M, SCLY, MLLT11, GATM, TRIM31, CASP2, RARRES1, SLC7A6, EDN1, RGCC, FXYD5, HLA-F, ACADSB, FAIM2, REPIN1, ARAP2, PTS, SRR, DNAAF1, CSF2RA, BNIP3L, PARP12, PELO, MECP2, PELI1, AUTS2, STK26, SNAPC3, CKMT2, IL5RA, ASAP1, CACNG4, CTSB, PRSS3, TCEAL4, FAM50A, PHF11, ZNF599, EZH1, CISH, MTUS1, PSME2, WWC3, NCBP1, IFNGR1, EDIL3, IDS, KCNMB4, ENO2, SLC38A5, TACC1, CTPS1, ALDH1A1, TMC7, CSTF2, MTMR1, GBP1, CD244, CADPS2, SLC16A4, MNS1, ARNT, LYSMD2, GLIPR1, DAB2, BICDL1, MUC13, ZDHHC2, ARHGEF4, SNRPA1, GABRE, AGPAT5, ZNF747, GRHL2, CTDSPL2, SAMHD1, PSMB9, SLC5A4, SEMA3A, LAMC2, MAPRE2, ATG10, CNTNAP2, ATP2C1, ECI2, SNTB1, EREG, RPL10, EHF, TAGLN, ACACB, ABHD2, PI3, SARAF, AGT, MSH3, GTPBP10, RASSF5, PCGF5, PLSCR1, HBE1, ZIC2, SESN1, PSMB8, PPIF, TAFAZZIN, MYLK, TM4SF4, PRRT3, TSPAN12, SLC19A1, CYP3A5, ASCL2, HAUS2, SLC39A4, ZCCHC9, AMZ2, DGAT2, RPS23, UBL4A, ZCCHC8, MCTP1, ALDH1A3, LGALS9, TMED7, ZDHHC4, FNTA, DNAJA1, ANXA13, SPATA22, FKRP, NHSL1, PARG, PDZK1, CDH1, MYO1E, LRP8, NETO2, DNAJA4, IFI44, EML2, DND1, FANK1, PRKAG2, AZGP1, PLCB4, SCML4, ZNF706, EMD, ERLIN2, AKR1C1, EPHB2, MTO1, CAV1, RASGRF2, PUM3, TMEM87A, PLTP, PROX1, ANK3, LYVE1
Column: gm83-S1.xls-Hoja1-Unnamed_1
Caption: Additional data file 1The list was generated using GeneSpring software v 7.3.1. It includes the GenBank numbers of all genes, their respective common names and the associated description. The fold change values relative to the control (sensitive cells) are provided. The differentially expressed transcripts corresponding to open reading frames, transcribed sequences, cDNA clones or hypothetical genes have been omitted. Out of the 54,675 transcripts contained in the microarray, 21,216 passed the control strength filter, 3,046 the Benjamini and Hochberg false discovery rate-corrected P < 0.05 filter, and 518 remained after filtering for at least a twofold expression difference (the genes presented in this file)  Click here for file

Paper: PMC2768990 (part 2 of 2)
